Paper: PMC5964985
Gene lists read by software from the paper's tables and supplementary files (Rummagene). Names were converted to human gene symbols, whatever the organism studied; row order is not kept.

Column: fgene-09-00162.nxml--APID
Caption: Table **1**  Ranking of candidate proteins from (A) calcium signaling pathway and (B) ECM–receptor interaction pathway by random walk node weights (RWNW) using PPI data from three databasesGeneEGFRRYR2PRKCAPLCB1GRIN1RYR1PTGER3SYKERBB4ATP2B4FN1DAG1LAMA1SDC2ITGB3HSPG2LAMA3CD36ITGA1AGRN
Genes (20): AGRN, CD36, COL4A2, DAG1, EGFR, FN1, GNAQ, GRIN1, HSPG2, ITGB3, ITPR1, LAMA1, LAMA3, PLCB1, PRKCA, PRKCB, RYR1, RYR2, SDC2, SYK

Column: fgene-09-00162.nxml--Unnamed_3
Genes (20): CALML3, COL4A2, EGFR, FN1, GNA14, GNAQ, ITGA1, ITGA4, ITGA9, ITGB3, LAMA1, LAMA3, LAMA5, LAMC3, PLCB1, PRKCA, PRKCB, RYR1, RYR2, RYR3

Column: fgene-09-00162.nxml--Unnamed_6
Genes (20): AGRN, ATP2B4, CD36, DAG1, EGFR, ERBB4, FN1, GRIN1, HSPG2, ITGA1, ITGB3, LAMA1, LAMA3, PLCB1, PRKCA, PTGER3, RYR1, RYR2, SDC2, SYK
